Paper: PMC2875656
Gene lists read by software from the paper's tables and supplementary files (Rummagene). Names were converted to human gene symbols, whatever the organism studied; row order is not kept.

Column: ar2929.nxml--Gene_symbol
Caption: were compared, without inclusion of AF expression levels, to identify potential IVD-specific genes (Table **6**)  NP vs AC microarray comparisonBASP1KRT18TNMDTNFAIP6KRT8LOC152573SH3BGRCDH2CHRDRHOBHOXB8ARHGAP27FOXF1PKP2HOXB6AP2M1TKTL1CYBAPEBP4FOXF2KLF6OPTNAQP1RAB3BSUSD2SOSTDC1CD36CAPGZFHX4NTRK2SNAP25LGALS1TESRRASSNX30VNN1COL18A1TMEM100MIFENC1PTNCYTL1RARRES1PAHIBSPFBLN1COL10A1PI15
Genes (47): AP2M1, AQP1, ARHGAP27, BASP1, CAPG, CD36, CDH2, CHRD, COL10A1, COL18A1, CYBA, CYTL1, ENC1, FBLN1, FOXF1, FOXF2, HOXB6, HOXB8, IBSP, KLF6, KRT18, KRT8, LGALS1, MIF, NTRK2, OPTN, PAH, PEBP4, PI15, PKP2, PTN, RAB3B, RARRES1, RHOB, RRAS, SH3BGR, SNAP25, SNX30, SOSTDC1, SUSD2, TES, TKTL1, TMEM100, TNFAIP6, TNMD, VNN1, ZFHX4
